Paper: PMC11238695
Source: Rummagene, which extracts columns of genes from supplementary tables. Genes are given as human symbols even where the study used another organism, and not in the table's order.

Column: WJCC-12-5329.nxml-Table_2-Segment; WJCC-12-5329.nxml-Table_3-Segment
Genes (6): C4A, C3, C5, C2, C6, C7
